Source: Rummagene, which extracts columns of genes from supplementary tables. Genes are given as human symbols even where the study used another organism, and not in the table's order.

Genes (9): SIRT1, IGSF3, SIRT3, SIRT7, CD101, SIRT5, SIRT2, SIRT4, SIRT6
Column: ijms-22-00473.nxml--Gene
Caption: seven sirtuin genes (SIRT1–SIRT7) that were located at different gene loci on different chromosomes (**Table 1**)  A summary of 23 human sirtuin isoform mRNAs and proteins and their Genbank accession number. Alternative splicing resulted in the loss of part of the sequence and shortened the length of the sirtuin domain of most of the isoformsfrom–toSIRT1V2V3SIRT2SIRT3SIRT4SIRT5V4SIRT6V5V6V7V8V9SIRT7

Paper: PMC7824890
